Source: Rummagene, which extracts columns of genes from supplementary tables. Genes are given as human symbols even where the study used another organism, and not in the table's order.

Genes (6): ACOT4 ACOX1 CRAT EHHADH HSD17B4 PEX11A
Column: 12986_2020_522_MOESM1_ESM.xlsx-Sheet1-genes
Caption: Total RNA was extracted from mouse livers using TRIZOL reagent (Beyotime Biotechnology). **1**  Additional file 1. Primers used for RT-qPCR

Paper: PMC7672977
